Paper: PMC11787193 (part 9 of 11)
Gene lists read by software from the paper's tables and supplementary files (Rummagene). Names were converted to human gene symbols, whatever the organism studied; row order is not kept.

Column: 441_2024_3933_MOESM1_ESM.xlsx-LVSC_RPL30_C6-Genes
Genes (2182): AAK1, ABHD17A, ABI1, ACADM, ACAP2, ACAT1, ACAT2, ACBD3, ACER3, ACIN1, ACKR3, ACLY, ACOT13, ACOX1, ACP4, ACSL4, ACTA2, ACTB, ACTG1, ACTG2, ACTN1, ACTN4, ACTR10, ACTR2, ACTR3, ACYP1, ADAM19, ADAM9, ADH5, ADI1, ADM, ADNP, ADRM1, AEBP1, AEBP2, AFAP1, AFF4, AGPS, AGTR1, AHR, AIG1, AIMP1, AK4, AK6, AKAP9, AKR1A1, ALAS1, ALCAM, ALKAL1, ALYREF, AMOTL2, ANAPC13, ANAPC15, ANKFY1, ANKHD1, ANKMY2, ANKRD1, ANKRD12, ANKRD13A, ANKRD17, ANKRD37, ANKRD39, ANKRD50, ANO6, ANTKMT, ANTXR1, ANTXR2, ANXA1, ANXA2, ANXA4, ANXA5, ANXA6, ANXA7, AOPEP, AP1S1, AP1S2, AP2B1, AP2M1, AP2S1, AP3B1, AP3S1, APBB3, APC, APH1A, APIP, APLP2, APOOL, APP, APPL1, APRT, ARCN1, AREG, ARF1, ARF4, ARF5, ARF6, ARFGAP3, ARFIP1, ARGLU1, ARHGAP1, ARHGAP21, ARHGAP29, ARHGAP5, ARHGDIA, ARHGEF2, ARID1B, ARID4A, ARID4B, ARID5B, ARL1, ARL3, ARL6IP1, ARL6IP5, ARL8B, ARMC1, ARMC10, ARNT, ARPC1B, ARPC2, ARPC3, ARPC4, ARPC5, ARPC5L, ASCC3, ASH1L, ASNS, ASPDH, ASPH, ASPN, ATF3, ATF4, ATF6, ATG3, ATL3, ATP13A3, ATP1B1, ATP2A2, ATP2B4, ATP5F1A, ATP5F1C, ATP5F1D, ATP5IF1, ATP5MC1, ATP5MC2, ATP5MC3, ATP5ME, ATP5MG, ATP5MK, ATP5PB, ATP5PF, ATP5PO, ATP6AP2, ATP6V0B, ATP6V1C1, ATP6V1D, ATP6V1E1, ATP6V1F, ATP6V1G1, ATRX, ATXN10, ATXN2, AURKAIP1, AXL, B2M, B3GNT2, BACH1, BAZ1A, BBX, BCAP29, BCAS4, BCAT1, BCCIP, BCKDK, BCL10, BCL6, BCL7C, BCLAF1, BECN1, BET1, BGN, BHLHE40, BICC1, BIRC2, BLTP3B, BLVRB, BMPR1A, BNIP2, BNIP3, BNIP3L, BOD1L1, BPNT2, BPTF, BRD2, BRD4, BRD7, BRD9, BRI3, BRWD1, BST2, BTBD7, BTF3, BTF3L4, BTG3, BUD23, BUD31, BZW1, BZW2, C11orf58, C12orf57, C15orf40, C18orf21, C19orf53, C1QBP, C1QTNF1, C1orf122, C1orf198, C1orf21, C21orf91, C3orf38, C5orf15, C5orf24, C6orf62, C9orf78, CAB39L, CACYBP, CALCOCO2, CALD1, CALHM5, CALM1, CALM3, CALR, CALU, CAMK2D, CAMLG, CAMSAP2, CAMTA2, CANX, CAP1, CAPG, CAPN2, CAPNS1, CAPRIN1, CAPZA1, CAPZA2, CAPZB, CARHSP1, CASP3, CASP6, CAST, CAV2, CAVIN1, CAVIN3, CBLB, CBX3, CCAR1, CCDC124, CCDC142, CCDC25, CCDC34, CCDC50, CCDC59, CCDC80, CCDC88A, CCDC9, CCDC90B, CCL2, CCL5, CCN1, CCN2, CCN3, CCNB1IP1, CCNC, CCND1, CCND2, CCND3, CCNDBP1, CCNG1, CCNI, CCNL1, CCNL2, CCNY, CCPG1, CCSER2, CCT3, CCT4, CCT5, CCT6A, CCT7, CCT8, CD151, CD164, CD2AP, CD44, CD47, CD63, CD79A, CD81, CD9, CDC34, CDC37, CDC37L1, CDC42, CDC42BPA, CDC42EP3, CDC42EP5, CDC50A, CDC5L, CDH11, CDH2, CDK2AP1, CDK6, CDKN1A, CDV3, CEBPB, CEP170, CERCAM, CERS2, CETN3, CFAP36, CFAP69, CFAP97, CFDP1, CFL1, CFL2, CGGBP1, CHCHD1, CHD1, CHD3, CHD9, CHIC2, CHID1, CHLSN, CHMP2A, CHMP4B, CHP1, CHPT1, CHRAC1, CHRDL1, CHSY1, CIAO2B, CIB1, CIRSR, CISD2, CISD3, CITED2, CLDN1, CLDND1, CLEC14A, CLIC4, CLINT1, CLIP1, CLTA, CLTB, CLTC, CLU, CMAS, CMC1, CMPK1, CMPK2, CMSS1, CNBP, CNEP1R1, CNIH1, CNIH4, CNN1, CNN2, CNN3, CNOT4, CNOT7, COL12A1, COL14A1, COL15A1, COL1A1, COL1A2, COL3A1, COL4A2, COL5A1, COL5A2, COL6A1, COL8A1, COMMD2, COPA, COPB1, COPB2, COPG1, COPS2, COPS3, COPS5, COPS6, COPZ2, COQ10B, CORO1C, COX20, COX4I1, COX4I2, COX5A, COX5B, COX6A1, COX7A2, COX7A2L, COX7B, COX7C, COX8A, COXFA4, CPEB2, CPEB4, CPNE1, CPNE3, CREB3, CREB3L1, CREB3L2, CREG1, CRIM1, CRK, CRLF1, CRLS1, CRTAP, CRYAB, CS, CSDE1, CSNK1A1, CSNK1D, CSNK2A2, CSRP1, CSRP2, CST3, CSTB, CTDNEP1, CTDSP2, CTNNA1, CTNNB1, CTNND1, CTSA, CTSB, CTSC, CTSD, CTSF, CTSH, CTSV, CTTN, CUEDC2, CUL1, CUL3, CUTA, CUX1, CWC15, CXCL2, CXXC5, CYB5A, CYBA, CYBRD1, CYC1, CYCS, CYP1B1, CYP20A1, CYP51A1, CZIB, DAB2, DAG1, DARS1, DAZAP1, DBI, DBN1, DBNDD2, DCAF7, DCBLD2, DCN, DCTN2, DCTN3, DCTN6, DCUN1D3, DCUN1D5, DCXR, DDAH1, DDAH2, DDIT4, DDOST, DDX17, DDX21, DDX24, DDX3X, DDX46, DDX5, DDX6, DEAF1, DEGS1, DEK, DENND2B, DENND2C, DENR, DERL1, DERL2, DES, DHX29, DHX36, DHX9, DIABLO, DIAPH2, DIP2B, DIPK1A, DKK3, DLD, DLGAP4, DNAJA1, DNAJA2, DNAJB4, DNAJB6, DNAJC1, DNAJC10, DNAJC19, DNAJC2, DNAJC5, DNAJC8, DNASE1L1, DOCK7, DPCD, DPM1, DPY30, DRAP1, DRC9, DSC2, DST, DSTN, DTD1, DTD2, DUSP1, DUT, DYNC1I2, DYNC1LI2, DYNLL1, DYNLT1, DYNLT3, EAPP, EBPL, ECHS1, ECM1, ECM2, EDEM1, EEA1, EEF1A1, EEF1B2, EEF1D, EEF1G, EEF2, EFEMP2, EFR3A, EGR1, EHBP1L1, EIF1, EIF1AX, EIF1B, EIF2A, EIF2AK2, EIF2AK4, EIF2S2, EIF3A, EIF3D, EIF3E, EIF3F, EIF3G, EIF3H, EIF3I, EIF3J, EIF3L, EIF3M, EIF4A1, EIF4A2, EIF4A3, EIF4B, EIF4E, EIF4E2, EIF4EBP1, EIF4G2, EIF4G3, EIF4H, EIF5B, ELAVL1, ELF1, ELF2, ELK3, ELOB, ELOC, ELOVL6, EMC2, EMC3, EMC7, EMG1, EMILIN1, EML4, EMP1, EMP3, ENAH, ENDOV, ENHO, ENO1, ENY2, EP300, EPAS1, EPB41L2, EPDR1, EPRS1, EPS15, EPS8, ERBB3, ERBIN, ERGIC2, ERGIC3, ERH, ERLEC1, ERO1A, ERP44, ESD, ESF1, ESM1, ESYT2, ETF1, ETFA, ETNK1, ETV1, EVI5, EXOC1, EXOC5, EXT1, EZR, F3, FAABTP, FABP3, FADS3, FAF2, FAM111A, FAM114A1, FAM114A2, FAM13C, FAM162A, FAM168B, FAM177A1, FAM204A, FAM32A, FAM3A, FAM3C, FAR1, FARP1, FASN, FBLIM1, FBN1, FBXL20, FBXL3, FBXL5, FBXO11, FBXO22, FBXO30, FBXO32, FBXO39, FBXW11, FCGRT, FDFT1, FDPS, FDX1, FER, FERMT1, FERMT2, FGF2, FHL1, FHL2, FHL3, FIBP, FILIP1L, FKBP10, FKBP14, FKBP2, FKBP3, FKBP7, FKBP8, FKBP9, FLAD1, FLII, FLNA, FLNB, FMOD, FMR1, FN1, FNDC3A, FNDC3B, FNTA, FOLR2, FOS, FOXP1, FOXS1, FRZB, FSTL1, FTL, FUBP1, FUNDC1, FUNDC2, FXR1, FYN, G3BP1, G3BP2, GADD45A, GADD45B, GADD45G, GALK1, GALK2, GALNT1, GALNT2, GARIN5A, GARS1, GAS6, GBE1, GCC2, GDI2, GET1, GFUS, GGCX, GGH, GGNBP2, GHITM, GINM1, GJA1, GLG1, GLIPR1, GLIPR2, GLMP, GLRX3, GLS, GLT8D1, GLUD1, GNAI1, GNAI2, GNAI3, GNB1, GNB2, GNG10, GNPDA2, GNPNAT1, GNS, GOLGA7, GOLGB1, GOLIM4, GOLT1B, GORASP2, GPBP1, GPI, GPR155, GPX1, GPX4, GPX8, GRB2, GRN, GRSF1, GSK3B, GSN, GSPT1, GSTM3, GSTO1, GTF2B, GTF2E2, GTF2H5, GTPBP10, GYG1, H2AJ, H2AZ1, H3-3A, HACD1, HACD2, HACD3, HACD4, HADHB, HAUS2, HBP1, HBQ1, HBS1L, HDAC2, HDAC7, HDGF, HDGFL3, HDIP1, HEBP1, HECTD1, HERPUD1, HERPUD2, HES1, HEY2, HIF1A, HIGD1A, HIGD2A, HINT1, HK1, HLTF, HM13, HMG20B, HMGB2, HMGCS1, HMGN3, HNRNPA1, HNRNPA2B1, HNRNPD, HNRNPDL, HNRNPH1, HNRNPH3, HNRNPK, HNRNPLL, HNRNPM, HNRNPR, HNRNPU, HOOK3, HP1BP3, HPRT1, HPS5, HRAS, HSBP1, HSD11B1L, HSD17B10, HSD17B4, HSD3B7, HSDL2, HSP90AB1, HSP90B1, HSPA4, HSPA5, HSPA8, HSPB1, HSPB6, HSPD1, HSPE1, HSPG2, HTRA1, HUS1, HYCC1, HYPK, IAH1, IARS1, ICAM1, ID2, ID3, IDH1, IDH2, IDI1, IER3, IER5, IFI30, IFI44L, IFIT1, IFIT5, IFITM3, IFNGR2, IFT20, IGF2BP2, IGFBP2, IGFBP4, IGFBP7, IK, IKBIP, IL11, IL18, IL6ST, ILF2, ILK, IMMP1L, INHBA, INSIG1, IPO4, IPO5, IPO7, IQGAP1, IRAG1, IRF2BP2, ISCU, ISG15, ISLR, ISM1, ITFG1, ITGA1, ITGA5, ITGA8, ITGAV, ITGB1, ITM2B, ITM2C, IVNS1ABP, JADE1, JAG1, JAK1, JARID2, JDP2, JKAMP, JMJD1C, JPT1, KANK2, KANSL1, KARS1, KCMF1, KCNAB3, KCTD10, KDELR2, KDELR3, KDM5B, KGD4, KIAA0930, KIF1B, KIF1C, KIF2A, KIF5B, KIFAP3, KIN, KLF10, KLF3, KLF4, KLF6, KLF7, KLHDC2, KLHL24, KMT2E, KPNA4, KPNB1, KRAS, KRCC1, KRTCAP2, KTN1, LAMA4, LAMB1, LAMC1, LAMP1, LAMP2, LAMTOR1, LAMTOR2, LAMTOR3, LAMTOR5, LAP3, LAPTM4A, LARP1, LARS1, LASP1, LATS2, LDB1, LDLR, LENG8, LEPROT, LEPROTL1, LGALS1, LGALS3, LGALS3BP, LGMN, LHFPL6, LIMA1, LIMCH1, LIMS2, LIN7C, LIPG, LITAF, LLPH, LMAN1, LMNA, LMO7, LMOD1, LOX, LOXL1, LOXL2, LPGAT1, LRCH3, LRP10, LRPAP1, LRRFIP1, LSAMP, LSM14A, LSM3, LSM7, LSM8, LTBP1, LTBP2, LUC7L3, LUM, LUZP1, LXN, LY96, LYPLA1, M6PR, MACF1, MAGED1, MAGOH, MAGOHB, MAGT1, MANF, MAP1A, MAP1B, MAP1LC3A, MAP1LC3B, MAP2K2, MAP2K3, MAP3K8, MAP4, MAP4K3, MAP4K4, MAP4K5, MAP7D1, MAPK1, MAPK1IP1L, MAPK6, MAPKAPK2, MAPRE1, MAPRE2, MARCHF5, MARCHF6, MARCHF7, MARCKS, MAT2A, MAT2B, MAX, MBD2, MBNL1, MCCC1, MCEE, MCRIP1, MCUB, MDH1, MDM2, MDM4, MEA1, MED1, MED13L, MED31, MED4, MED6, MEF2A, MESD, METAP2, METTL21A, METTL9, MEX3D, MFAP1, MFAP4, MFAP5, MFF, MFGE8, MFSD1, MGAT1, MGAT4A, MGMT, MGP, MGST1, MGST3, MIB1, MICOS13, MICU2, MID1IP1, MIEN1, MIER1, MIF, MIMS2, MISP3, MKKS, MLF2, MMADHC, MMD, MMP14, MMP2, MMP23B, MOB1A, MOB4, MOCS2, MORF4L1, MORF4L2, MORN2, MPC2, MPDZ, MPHOSPH8, MRC2, MRPL11, MRPL13, MRPL15, MRPL17, MRPL18, MRPL20, MRPL22, MRPL24, MRPL27, MRPL3, MRPL33, MRPL37, MRPL40, MRPL42, MRPL43, MRPL51, MRPL52, MRPL55, MRPL57, MRPS10, MRPS15, MRPS18B, MRPS18C, MRPS21, MRPS24, MRPS26, MRPS7, MSL3, MSMO1, MSN, MSRB3, MT-ATP6, MT-CO1, MT-CO2, MT-CO3, MT-CYB, MT-ND1, MT-ND2, MT-ND3, MT-ND4, MT-ND5, MT-ND6, MTCH1, MTDH, MTERF3, MTURN, MVB12A, MVP, MX1, MX2, MXRA8, MYBL1, MYBPH, MYC, MYCBP2, MYDGF, MYH11, MYL12A, MYL6, MYL9, MYLK, MYO1C, MYO1D, MYO1E, MYO5A, MYOF, N4BP1, NAA20, NAB1, NABP2, NAGK, NAMPT, NANS, NAP1L1, NARS1, NAV3, NAXE, NBR1, NCK1, NCKAP1, NDFIP1, NDFIP2, NDUFA1, NDUFA10, NDUFA11, NDUFA13, NDUFA2, NDUFA5, NDUFA8, NDUFA9, NDUFAB1, NDUFAF3, NDUFB10, NDUFB11, NDUFB2, NDUFB3, NDUFB4, NDUFB6, NDUFB7, NDUFB8, NDUFB9, NDUFC2, NDUFS2, NDUFS3, NDUFS4, NDUFS5, NDUFV1, NDUFV2, NECTIN3, NEDD1, NEDD8, NEDD9, NEK7, NELFE, NEMF, NENF, NET1, NEXN, NFE2L2, NFIC, NFIL3, NFKBIA, NFKBIZ, NFU1, NIBAN1, NID2, NIN, NIPA2, NIPBL, NIPSNAP3A, NME1, NME2, NOL7, NONO, NOP10, NOP58, NOTCH2, NOVA1, NPC2, NPEPPS, NPM1, NPTN, NPY, NQO2, NR2F1, NR2F2, NR3C1, NRAS, NRBP1, NRG1, NRP2, NSA2, NSMCE1, NSRP1, NT5C2, NTAN1, NUAK1, NUB1, NUCKS1, NUCLEOLIN, NUDC, NUDT21, NUDT3, NUFIP2, NUPR1, NUTF2, OAS2, OAZ1, OAZ2, OCIAD2, OGA, OLA1, OPTN, ORMDL2, OSBPL8, OSBPL9, OSTC, OSTF1, OSTM1, OTUB1, OXR1, P3H1, P4HA1, P4HA2, P4HB, PABPN1, PAFAH1B1, PAIP1, PAIP2, PAK2, PALLD, PALM2AKAP2, PAPOLA, PAPSS1, PAPSS2, PAQR9, PARK7, PARP8, PARVA, PAWR, PBDC1, PBRM1, PCBD1, PCBP1, PCBP2, PCDH17, PCDH18, PCGF5, PCM1, PCMT1, PCMTD1, PCNP, PCOLCE, PCP4L1, PCSK1N, PCYT1A, PDAP1, PDCD10, PDCD5, PDCD6, PDE1A, PDE5A, PDHA1, PDHB, PDIA3, PDIA4, PDIA6, PDK1, PDLIM1, PDLIM5, PDLIM7, PEA15, PEDS1, PEF1, PEG10, PELO, PFDN1, PFDN2, PFDN4, PFN1, PFN2, PGAM1, PGAP2, PGK1, PGLS, PGP, PGRMC1, PHB1, PHF11, PHF20L1, PHF3, PHF5A, PHGDH, PHLDA2, PHLDB1, PHLDB2, PHTF2, PHYH, PI4K2B, PICALM, PIGC, PIM1, PITPNB, PJA2, PKDCC, PKIA, PKN2, PLA2G4A, PLAC9, PLAU, PLAUR, PLCB1, PLEC, PLEKHA3, PLEKHF1, PLOD1, PLOD2, PLP2, PLPP1, PLS3, PLSCR1, PLSCR3, PLXDC2, PMAIP1, PMEPA1, PML, PMPCB, PNISR, PNN, PNO1, PNPLA8, PNRC1, PNRC2, POLB, POLE4, POLR1D, POLR1F, POLR2D, POLR2E, POLR2F, POLR2G, POLR2I, POMP, PON2, POP7, POSTN, PPA1, PPHLN1, PPIB, PPIC, PPIG, PPIL3, PPP1CA, PPP1CB, PPP1CC, PPP1R12A, PPP1R14B, PPP1R18, PPP1R21, PPP1R35, PPP2CA, PPP2CB, PPP2R1A, PPP2R2A, PPP2R3C, PPP2R5E, PPP3CA, PPP3CB, PPP4C, PPP4R2, PPP4R3A, PPP4R3B, PPP6C, PRDX1, PRDX2, PRDX3, PRDX4, PRDX5, PRELP, PRICKLE2, PRKAR1A, PRKCI, PRMT1, PRNP, PROS1, PRPF40A, PRPF6, PRR13, PRRC1, PRRC2C, PRRX1, PRRX2, PRXL2A, PSAP, PSAT1, PSMA1, PSMA3, PSMA4, PSMA5, PSMA6, PSMA7, PSMB1, PSMB2, PSMB3, PSMB4, PSMB7, PSMB8, PSMC3, PSMC4, PSMC5, PSMC6, PSMD1, PSMD13, PSMD14, PSMD2, PSMD4, PSMD7, PSMD8, PSME1, PSME2, PSMG4, PSPC1, PSPH, PTBP1, PTBP3, PTGES, PTGES3, PTGIS, PTGS2, PTP4A1, PTP4A2, PTPA, PTPN11, PTPN12, PTPN13, PTPN18, PTTG1IP, PUF60, PUM1, PUM2, PXK, PYCR1, PYGL, QARS1, QKI, QRICH1, QSER1, RAB10, RAB11A, RAB11B, RAB18, RAB1A, RAB31, RAB4A, RAB5A, RAB5C, RAB6A, RAB7A, RABAC1, RABEP1, RAC1, RAC3, RACK1, RAD21, RAD23B, RAI14, RALA, RALBP1, RALY, RAMP1, RANBP1, RANBP2, RAP1A, RAP1B, RARRES1, RARRES2, RARS1, RASA1, RASA3, RASAL2, RASSF3, RB1CC1, RBBP7, RBFOX2, RBM14, RBM25, RBM39, RBM42, RBM8A, RBMS1, RBMS2, RBMS3, RBMX, RBPJ, RBPMS, RBSN, RBX1, RCAN2, RCN2, RDX, REEP3, REEP5, RELA, REM1, RER1, REX1BD, REXO2, RFESD, RFK, RFNG, RHBDF1, RHEB, RHOA, RHOB, RHOD, RHOQ, RIDA, RIOK3, RLBP1, RNASE4, RND3, RNF10, RNF11, RNF13, RNF146, RNF170, RNF181, RNF19A, RNF19B, RNF7, RNFT1, RNH1, RNMT, RNPEP, RNPS1, ROBO1, ROCK1, ROCK2, ROMO1, RPA3, RPL10, RPL11, RPL15, RPL17-C18orf32, RPL18, RPL18A, RPL19, RPL21, RPL22, RPL22L1, RPL23, RPL24, RPL26, RPL26L1, RPL27, RPL27A, RPL28, RPL29, RPL3, RPL30, RPL31, RPL32, RPL34, RPL35, RPL36A-HNRNPH2, RPL36AL, RPL37, RPL37A, RPL38, RPL39, RPL4, RPL5, RPL6, RPL7, RPL7L1, RPL8, RPLP0, RPLP2, RPN1, RPS11, RPS12, RPS13, RPS15, RPS16, RPS17, RPS18, RPS2, RPS20, RPS21, RPS23, RPS25, RPS27A, RPS28, RPS3A, RPS4X, RPS5, RPS6, RPS8, RPS9, RPSA, RRAGA, RRAGC, RRAS, RRBP1, RSF1, RSL1D1, RSL24D1, RSRC2, RSU1, RTF1, RTN4, RTRAF, RWDD1, RWDD4, RYK, S100A10, S100A11, S100A2, S100A4, S100A6, SAMD4A, SAMD9, SAP18, SAR1A, SAR1B, SARAF, SARS1, SASH1, SAT1, SC5D, SCAF11, SCAMP1, SCAND1, SCARB2, SCD, SCFD1, SCOC, SCP2, SDC2, SDCBP, SDF2, SDF4, SDHB, SDHC, SDHD, SEC11A, SEC11C, SEC13, SEC22B, SEC23A, SEC24D, SEC31A, SEC61A1, SEC61B, SEC61G, SEC62, SEC63, SEL1L, SELENOF, SELENOH, SELENOM, SELENOS, SELENOT, SELENOW, SEMA3C, SEPTIN11, SEPTIN2, SEPTIN7, SERBP1, SERF2, SERINC1, SERINC3, SERP1, SERPINB6, SERPINE1, SERPINE2, SERPINH1, SERTAD1, SERTAD3, SESTD1, SETD2, SF3A3, SF3B1, SF3B2, SF3B6, SFPQ, SFRP1, SFRP2, SFRP4, SFT2D1, SGCE, SH3BGR, SH3BGRL3, SH3GLB1, SHISA4, SHISA5, SHOC2, SHOX2, SIAH1, SIX3, SKA2, SKIC3, SKIC8, SKIL, SKP1, SLC10A3, SLC16A3, SLC20A1, SLC25A1, SLC25A17, SLC25A3, SLC25A4, SLC25A5, SLC30A7, SLC30A9, SLC33A2, SLC35A3, SLC35B1, SLC38A2, SLC39A14, SLC3A2, SLC40A1, SLC4A7, SLC71A2, SLIRP, SLK, SLMAP, SMAD5, SMAD7, SMAP1, SMAP2, SMARCA2, SMARCA4, SMARCA5, SMARCD3, SMARCE1, SMC1A, SMC2, SMC3, SMC6, SMCHD1, SMDT1, SMIM14, SMIM15, SMIM19, SMIM7, SMNDC1, SMS, SMTN, SNAP23, SNF8, SNRNP25, SNRPC, SNRPD1, SNRPD2, SNRPE, SNRPF, SNTB2, SNU13, SNW1, SNX14, SNX18, SNX2, SNX3, SNX4, SNX6, SNX9, SOD1, SOD2, SON, SPAG8, SPAG9, SPARC, SPATS2L, SPCS1, SPCS2, SPCS3, SPG21, SPON2, SPPL2A, SPRYD7, SPTBN1, SQLE, SQSTM1, SRGAP1, SRI, SRP14, SRP19, SRP72, SRP9, SRPK1, SRPRA, SRRM1, SRRM2, SRSF10, SRSF11, SRSF3, SRSF4, SRSF6, SRSF7, SRXN1, SS18L2, SSB, SSPN, SSR1, SSR2, SSR3, SSR4, SSRP1, ST13, ST6GALNAC4, ST8SIA1, STAG2, STAM2, STARD3NL, STARD4, STAT1, STAU1, STEAP1, STK17A, STK3, STK38L, STOM, STOML2, STPG4, STRAP, STRN3, STT3B, STUB1, STX11, STX12, STX8, SUCLA2, SUCLG1, SUCLG2, SUGT1, SUMF1, SUMO1, SUMO2, SUPT4H1, SURF4, SVEP1, SWI5, SYAP1, SYF2, SYNCRIP, SYNPO2, SYPL1, SYS1, SZRD1, TAB2, TAF10, TAF13, TAF1D, TAGLN, TALDO1, TARS1, TASOR, TATDN1, TAX1BP1, TAX1BP3, TBC1D20, TBC1D23, TBC1D9B, TBCA, TCEA1, TCEA2, TCEA3, TCF25, TCP1, TEAD1, TENT5A, TERF2IP, TFG, TFPI2, TGFB2, TGFBR2, TGIF1, TGIF2-RAB5IF, THBS1, THBS2, THOC2, THOC7, THRAP3, THYN1, TIA1, TIAL1, TIMM10, TIMM17B, TIMM8B, TIMP1, TIMP3, TIPARP, TJP1, TKT, TLE1, TLE5, TLN1, TM2D1, TM2D2, TM9SF2, TM9SF3, TMA7, TMBIM6, TMCO1, TMED10, TMED3, TMED4, TMED5, TMED7, TMEM106B, TMEM106C, TMEM11, TMEM123, TMEM126A, TMEM126B, TMEM129, TMEM147, TMEM14A, TMEM160, TMEM165, TMEM184C, TMEM200A, TMEM205, TMEM208, TMEM223, TMEM243, TMEM248, TMEM263, TMEM41B, TMEM45A, TMEM47, TMEM50A, TMEM50B, TMEM59, TMEM59L, TMEM60, TMEM65, TMEM70, TMEM98, TMEM9B, TMF1, TMOD3, TMSB10, TMSB4X, TMX1, TNC, TNFAIP3, TNFSF12, TNIP1, TNPO1, TNS1, TOB2, TOMM20, TOMM7, TOMM70, TOP1, TOP2B, TOPORS, TOR1AIP2, TP53INP1, TPD52L2, TPI1, TPM1, TPM3, TPM4, TPP1, TPR, TPRG1L, TPT1, TRA2B, TRAM1, TRAPPC3, TRAPPC4, TRAPPC5, TRIB2, TRIM22, TRIM8, TRIO, TRIP12, TRIR, TRMT112, TSHZ3, TSKU, TSLIG3A, TSPAN3, TSPAN31, TSPAN6, TSPO, TTC14, TTC3, TTLL7, TUBA1B, TUBB, TUBB2B, TUBB6, TUSC3, TWF1, TXNDC15, TXNDC17, TXNDC5, TXNDC9, TXNIP, TXNL1, TXNL4A, TXNRD1, U2SURP, UAP1, UBA1, UBA3, UBAP2, UBAP2L, UBB, UBC, UBE2A, UBE2B, UBE2D2, UBE2D3, UBE2H, UBE2J1, UBE2K, UBE2L6, UBE2M, UBE2NL, UBE2Q1, UBE2R2, UBE2V1, UBE2W, UBE3A, UBL5, UBQLN1, UBXN1, UBXN4, UCHL1, UCHL3, UCHL5, UCK2, UFC1, UFL1, UGDH, UGP2, UNC50, UQCC3, UQCR10, UQCRC1, UQCRC2, UQCRFS1, UQCRQ, UROD, USO1, USP14, USP16, USP18, USP47, USP53, USP8, USP9X, UTP6, UTRN, VAMP4, VAMP5, VAPA, VASN, VASP, VAT1, VBP1, VCAN, VCL, VCP, VDAC1, VDAC2, VDAC3, VEGFC, VEZF1, VGLL3, VIM, VKORC1, VKORC1L1, VLDLR, VMP1, VPS25, VPS26A, VPS28, VPS29, VPS35, VPS36, VPS4B, VSTM4, VTI1B, WAC, WAPL, WARS1, WASF2, WASHC3, WASHC4, WASL, WBP1L, WBP4, WDR1, WDR82, WDR83OS, WFDC1, WSB1, WSB2, WTAP, WWTR1, XBP1, XPO1, XPO4, XRN1, XRN2, XTBD1, YAP1, YBX1, YBX3, YIF1A, YIPF3, YIPF4, YIPF5, YKT6, YPEL2, YPEL3, YTHDF2, YWHAB, YWHAH, YWHAQ, YWHAZ, YY1, ZBTB1, ZBTB41, ZC2HC1A, ZC3H15, ZC3HAV1, ZCCHC24, ZCRB1, ZDHHC20, ZEB2, ZFAND5, ZFAND6, ZFP36, ZFP36L1, ZFP36L2, ZFR, ZMAT3, ZMIZ1, ZMYND11, ZNF277, ZNF292, ZNF511, ZNF664, ZNFX1, ZNHIT1, ZNHIT6, ZRANB2, ZYX

Column: 441_2024_3933_MOESM1_ESM.xlsx-EATDS_RPL30_All-Genes
Genes (1778): A4GALT, AAMP, AARS1, ABCF1, ABHD11, ABHD17A, ABI1, ACADM, ACADVL, ACAP2, ACAT1, ACAT2, ACBD3, ACBD6, ACER3, ACIN1, ACOT13, ACOT4, ACOT9, ACOX1, ACSF2, ACSL5, ACTA2, ACTB, ACTG2, ACTN1, ACTN4, ACTR10, ACTR1B, ACTR3, ADD1, ADD3, ADGRE5, ADH5, ADI1, ADM, ADRM1, AFAP1, AFDN, AFF4, AGFG1, AGTR1, AHCTF1, AHR, AHSA1, AIG1, AIMP2, AIP, AK3, AKAP9, AKR1A1, AKT1S1, ALAD, ALAS1, ALDH1A1, ALDH1A3, ALDH1L2, ALKAL1, ALKBH7, AMH, AMOTL2, ANKHD1, ANKMY2, ANKRD1, ANKRD11, ANKRD12, ANKRD13A, ANKRD28, ANXA1, ANXA2, ANXA4, ANXA5, ANXA6, ANXA7, AP2A2, AP2B1, AP2M1, AP3B1, AP3D1, APC, APIP, APLP2, APOA1, APOOL, APP, APPL1, ARCN1, ARF4, ARF5, ARFGAP3, ARFGEF1, ARFIP1, ARGLU1, ARHGAP28, ARHGAP29, ARHGAP31, ARHGAP42, ARHGAP5, ARHGDIA, ARHGEF2, ARID1B, ARID4A, ARID4B, ARID5B, ARIH2, ARL3, ARL4D, ARL6IP5, ARL8B, ARNT, ARPC2, ARPC3, ARPC4, ARPC5, ASCC3, ASH1L, ASNS, ASPSCR1, ASRGL1, ATF4, ATF5, ATF6, ATF7IP, ATG3, ATG7, ATL3, ATP5F1A, ATP5F1C, ATP5MC2, ATP5PB, ATP6AP1, ATP6AP2, ATP6V0D1, ATP6V1D, ATPAF2, ATRX, ATXN10, ATXN3, B2M, B3GAT3, BACH1, BAD, BAG1, BAG6, BAZ1A, BBX, BCAP31, BCAT1, BCAT2, BCCIP, BCKDK, BCL10, BCL2L12, BCL7C, BCLAF1, BDP1, BECN1, BICC1, BIN1, BIRC2, BIRC6, BLVRB, BMP1, BMPR1A, BMS1, BNIP3L, BOD1L1, BOK, BPTF, BRD4, BRD7, BRD9, BRMS1, BRWD1, BST2, BTBD2, BTBD7, BTF3, BTF3L4, BUD23, BUD31, BYSL, BZW1, BZW2, C11orf68, C12orf57, C1QBP, C1QTNF1, C1QTNF12, C1QTNF2, C1orf174, C1orf198, C3orf38, C9orf78, CAB39L, CALCOCO2, CALD1, CAMK2D, CAMK2G, CAMLG, CAMTA2, CAPG, CAPN1, CAPN2, CAPNS1, CAPRIN1, CAPZB, CARD19, CARS1, CASP3, CASP6, CAST, CAVIN3, CBLB, CBX5, CCAR1, CCDC107, CCDC112, CCDC124, CCDC127, CCDC186, CCDC28B, CCDC50, CCDC6, CCDC80, CCDC88A, CCDC9, CCDC90B, CCDC93, CCL5, CCN1, CCN2, CCN5, CCND1, CCND2, CCNI, CCNL1, CCPG1, CCS, CCSER2, CCT3, CCT4, CCT5, CCT7, CCT8, CD164, CD248, CD2AP, CD2BP2, CD34, CD63, CD81, CDC123, CDC37, CDC37L1, CDC42BPA, CDC42EP1, CDC42EP3, CDC50A, CDC5L, CDH11, CDIPT, CDK9, CEBPB, CEBPG, CEBPZ, CEMIP, CENPC, CEP170, CETN3, CFAP298-TCP10L, CFAP36, CFAP69, CFAP97, CFDP1, CFL1, CFL2, CGGBP1, CHAC1, CHCHD6, CHD1, CHID1, CHLSN, CHMP1A, CHMP2A, CHMP4B, CHMP6, CHORDC1, CHRDL1, CHTOP, CHURC1, CIB1, CIRSR, CITED2, CLDND1, CLEC11A, CLIC4, CLINT1, CLIP1, CLTA, CLU, CMAS, CMBL, CMSS1, CMTM3, CNDP2, CNEP1R1, CNN1, CNN2, CNN3, CNOT2, COL12A1, COL14A1, COL18A1, COL1A1, COL1A2, COL3A1, COL4A2, COL8A1, COMMD2, COMMD4, COMMD5, COMMD9, COMT, COPA, COPB1, COPB2, COPS2, COPS3, COPS4, COPS5, COPS6, COPS7A, COPZ2, COQ4, COQ9, CORO1B, CORO1C, COX7A2L, CPNE1, CPNE3, CPSF2, CREB3, CREB3L1, CREG1, CRELD2, CRIM1, CRLF1, CRTAP, CRYAB, CRYL1, CSDE1, CSNK1A1, CSNK1D, CSNK2A2, CSRP1, CST3, CTBP1, CTH, CTNND1, CTSA, CTSD, CTSF, CTSH, CTSV, CTTN, CUEDC2, CUL1, CUL3, CUTA, CUTC, CUX1, CWC27, CXCL2, CYB5A, CYBA, CYBRD1, CYC1, CYP20A1, CYTH2, CZIB, DAB2, DARS1, DBN1, DBNDD2, DBNL, DCAF7, DCAF8, DCN, DCPS, DCTN2, DCTN3, DCTN6, DCXR, DDAH2, DDIT4, DDOST, DDRGK1, DDX1, DDX17, DDX21, DDX39B, DDX3X, DDX46, DDX5, DDX6, DEAF1, DENND2B, DENND2C, DHDH, DHRS1, DHRS11, DHRS3, DHRS9, DHX29, DHX36, DHX9, DIAPH2, DICER1, DLD, DLGAP4, DMAC2, DNAJA1, DNAJA2, DNAJA3, DNAJB4, DNAJB6, DNAJC1, DNAJC3, DNAJC7, DNASE1L1, DNPEP, DNTTIP1, DOCK7, DPCD, DPM1, DRG2, DST, DSTN, DTD1, DTWD1, DUS1L, DUSP1, DUSP11, DYM, DYNC1I2, DYNC1LI1, DYNC1LI2, EAPP, ECHDC1, ECHDC2, ECHS1, ECI2, ECM1, ECM2, ECPAS, ECSIT, EDN1, EEA1, EEF1A1, EEF1B2, EEF1D, EEF1G, EEF2, EFEMP1, EFEMP2, EFR3A, EHBP1, EHBP1L1, EHD1, EIF1, EIF1B, EIF2A, EIF2AK2, EIF2B2, EIF2B3, EIF2S2, EIF3A, EIF3D, EIF3E, EIF3F, EIF3G, EIF3H, EIF3I, EIF3L, EIF3M, EIF4A1, EIF4A2, EIF4A3, EIF4B, EIF4G1, EIF4G3, EIPR1, ELF2, ELOB, EMC10, EMC2, EMILIN1, EMILIN2, EML4, EMP3, ENC1, ENO1, ENO3, EP300, EPAS1, EPB41L2, EPHX1, EPN1, EPRS1, EPS15, ERBIN, ERGIC2, ERGIC3, ERP29, ERP44, ESD, ESF1, ESYT2, ETFA, ETFDH, ETHE1, ETV1, EWSR1, EXOC1, EXOSC1, EXOSC7, EXOSC8, EXOSC9, EZR, F3, FADD, FADS2, FADS3, FAM111A, FAM114A1, FAM114A2, FAM13C, FAM3A, FAM78B, FARP1, FBLN1, FBLN2, FBN1, FBXL5, FBXO11, FBXO22, FBXO9, FBXW11, FCGRT, FDX1, FER, FERMT2, FEZ2, FGF2, FH, FHL3, FILIP1L, FKBP10, FKBP2, FKBP3, FKBP7, FLII, FLNA, FLOT1, FLOT2, FNBP4, FNDC3A, FNDC3B, FNTA, FOLR1, FOLR2, FOS, FOXP1, FOXS1, FRMD6, FXR1, FYTTD1, G3BP1, G3BP2, G6PC3, G6PD, GABARAPL1, GADD45A, GADD45B, GADD45G, GADD45GIP1, GALK1, GALK2, GALNT1, GAMT, GARS1, GAS6, GATD1, GCC2, GDE1, GDF15, GEMIN2, GEMIN4, GET3, GFUS, GGNBP2, GHITM, GID8, GINM1, GIPC1, GLG1, GLI4, GLIPR2, GLMP, GLRX3, GLS, GLT8D1, GLUD1, GMDS, GMPS, GNAI1, GNAI2, GNAI3, GNB1L, GNB2, GNB4, GNPDA1, GNPDA2, GOLGA3, GOLGB1, GOLIM4, GOLM1, GOLM2, GPAA1, GPBP1, GPI, GPS1, GPS2, GPX1, GPX8, GRAMD1A, GRB10, GRHPR, GRN, GRSF1, GSDMD, GSK3B, GSN, GSPT1, GSTO1, GTF2B, GTF3A, GYG1, H1-3, H2AJ, H3-3A, HACD2, HACD4, HADH, HADHA, HADHB, HAX1, HBP1, HBS1L, HDAC2, HDAC3, HDAC7, HDGF, HEBP1, HECTD1, HERPUD1, HERPUD2, HIF1A, HIGD2A, HK1, HLTF, HM13, HMG20B, HMGN4, HMOX2, HNRNPA2B1, HNRNPH3, HNRNPK, HNRNPLL, HNRNPM, HNRNPR, HNRNPU, HOOK3, HP1BP3, HPF1, HPS5, HSD11B1L, HSD17B10, HSD3B7, HSDL2, HSF1, HSP90AB1, HSPA4, HSPA5, HSPA8, HSPA9, HSPB1, HSPD1, HTRA1, HUWE1, HYI, IARS1, IBTK, ID2, ID3, ID4, IDH1, IDH2, IDH3B, IDH3G, IFI30, IFITM3, IFNGR2, IGF1, IGF2BP2, IGF2R, IGFBP2, IGFBP4, IGFBP5, IGFBP7, IK, IKBIP, IL33, IL6ST, ILF2, ILK, ILKAP, IMMT, IMP4, IPO4, IQGAP1, IRAK1, IRF3, ISCU, ISG15, ISM1, ITFG1, ITGA11, ITGB1, ITM2B, ITM2C, ITPA, ITPRID2, ITSN1, JADE1, JAG1, JAK1, JDP2, JMJD1C, JUP, KARS1, KCMF1, KCTD10, KDM5B, KIFAP3, KIN, KLF13, KLF3, KLF4, KLF6, KLF7, KLHDC2, KMT2E, KRT7, KTN1, LAMA4, LAMB1, LAMP1, LAMP2, LAP3, LAPTM4A, LARS1, LAS1L, LATS2, LDB1, LGALS3, LGMN, LHFPL6, LIMA1, LIMCH1, LIMS2, LIN7C, LMAN1, LMAN2, LMCD1, LMNA, LMOD1, LOX, LOXL1, LPP, LRP10, LRPAP1, LRRC41, LRRC42, LRRFIP1, LRRFIP2, LSAMP, LTA4H, LTBP2, LUC7L3, LXN, LY96, LYRM1, MACF1, MACROH2A1, MAEA, MAGED1, MAGOH, MAGT1, MANF, MAP1A, MAP1B, MAP1LC3A, MAP2K2, MAP4, MAP4K3, MAP4K5, MAP7D1, MAPK12, MAPK1IP1L, MAPK9, MARCHF5, MARCHF7, MARCKS, MARS1, MAT2B, MAX, MBIP, MBNL1, MBNL2, MCCC1, MCFD2, MDFIC, MDH1, MDM2, MEA1, MED13L, MED8, MEF2A, MESD, MESP2, METAP2, METRNL, METTL23, METTL26, METTL5, MEX3D, MFAP1, MFAP4, MFAP5, MFF, MFGE8, MFRP, MGMT, MGP, MGRN1, MGST3, MIB1, MICAL1, MICU1, MICU2, MIER1, MIMS2, MKNK2, MLX, MMADHC, MMP23B, MNAT1, MOB4, MOCS2, MORC2, MORF4L1, MPC2, MPDZ, MPHOSPH10, MPHOSPH8, MPV17L2, MRC2, MRPL13, MRPL15, MRPL16, MRPL19, MRPL2, MRPL24, MRPL3, MRPL37, MRPL38, MRPL45, MRPL58, MRPL9, MRPS15, MRPS18A, MRPS18B, MRPS23, MRPS31, MRPS7, MRPS9, MSMO1, MSRB3, MT-ATP6, MT-CO1, MT-CO2, MT-CO3, MT-CYB, MT-ND1, MT-ND2, MT-ND3, MT-ND4, MT-ND5, MTAP, MTCH1, MTHFD1, MTREX, MTURN, MTX2, MVB12A, MVP, MX1, MXD4, MXRA8, MYC, MYCBP2, MYDGF, MYL12A, MYL6, MYL9, MYLK, MYOF, N4BP1, NAA20, NABP2, NAGK, NAP1L1, NAP1L4, NARS1, NAV1, NAV3, NAXD, NAXE, NBN, NBR1, NCK1, NCKAP1, NCOA4, NCOA7, NCOR2, NDFIP2, NDN, NDUFA10, NDUFA13, NDUFA5, NDUFA9, NDUFAF3, NDUFB10, NDUFB7, NDUFC2, NDUFS2, NDUFS3, NDUFS4, NDUFV1, NDUFV2, NECAP2, NEDD9, NELFE, NEXN, NF1, NFE2L2, NFIC, NFIX, NFKBIA, NFKBIB, NFKBIL1, NFKBIZ, NIBAN1, NIFK, NIN, NIPBL, NIPSNAP3A, NOAZFP, NOB1, NOL3, NOL4L, NOPCHAP1, NOSIP, NOVA1, NPAS2, NPC2, NPEPPS, NPM1, NPR3, NPTN, NQO2, NR1H2, NR2F1, NR2F6, NR3C1, NRAS, NRBF2, NRBP1, NSA2, NSFL1C, NSMCE1, NSRP1, NT5C2, NT5C3B, NTPCR, NUB1, NUDC, NUDCD3, NUDT5, NUFIP2, NUPR1, OCIAD2, OGA, OGFR, OLA1, OLFML3, OPTN, ORMDL2, OSBPL8, OSBPL9, OSTC, OSTF1, OXA1L, OXR1, P3H1, P3H3, P3H4, P4HA1, P4HA2, P4HB, PACSIN3, PAFAH1B1, PAFAH1B3, PAIP1, PAK2, PAPSS1, PAQR9, PARK7, PARP1, PARP3, PARP8, PAWR, PBRM1, PBXIP1, PCBP2, PCBP4, PCDH7, PCGF5, PCM1, PCMT1, PCMTD1, PCNP, PCOLCE, PCP4L1, PDE1A, PDE5A, PDE6D, PDGFD, PDGFRA, PDHB, PDIA3, PDIA6, PDK1, PDLIM5, PDLIM7, PDS5A, PDS5B, PDZD11, PEF1, PEG10, PELO, PERP, PET100, PFKL, PFKP, PGAM1, PGAM5, PGAP2, PGD, PGK1, PGLS, PGM3, PGS1, PHAX, PHB1, PHF20L1, PHF3, PHF6, PHGDH, PHLDA2, PHLDB2, PI4K2B, PI4KA, PIGT, PIH1D1, PIN1, PJA2, PKD2, PKDCC, PKIA, PKN1, PKN2, PLAAT3, PLAC9, PLAT, PLAU, PLAUR, PLCB1, PLD3, PLEKHF1, PLEKHO1, PLIN2, PLK2, PLOD2, PLOD3, PLPP1, PLS3, PLXDC2, PMPCB, PNISR, PNN, PNPLA2, PNRC1, POLB, POLDIP3, POLR1C, POLR2E, POLR3D, PON2, POP7, POSTN, PPFIBP1, PPHLN1, PPIB, PPIL3, PPP1CA, PPP1R12A, PPP1R14A, PPP1R21, PPP1R35, PPP2R1A, PPP4C, PPP4R2, PPP4R3B, PQBP1, PRDX2, PRDX4, PRDX5, PRKAR1A, PRKAR2A, PRKCI, PRKCSH, PRKD3, PRMT1, PRMT7, PROS1, PRP4K, PRPF38A, PRPF40A, PRPF6, PRRC2C, PRRX1, PRXL2A, PSAT1, PSIP1, PSMA1, PSMA3, PSMA5, PSMA6, PSMB10, PSMB2, PSMB3, PSMB4, PSMB7, PSMB8, PSMC1, PSMC2, PSMC3, PSMC4, PSMC5, PSMC6, PSMD1, PSMD11, PSMD12, PSMD13, PSMD2, PSMD3, PSMD4, PSMD6, PSMD8, PSME1, PSME2, PSME4, PSPC1, PSPH, PTBP3, PTGES3, PTGIS, PTK2B, PTOV1, PTPA, PTPN12, PTPN13, PTTG1IP, PTX3, PUF60, PUM1, PUM3, PWP1, PXK, PYCR1, PYCR3, QARS1, QDPR, QKI, QRICH1, R3HDM1, RAB11A, RAB11B, RAB4A, RAB5A, RAB6A, RABAC1, RABEP1, RACK1, RAD23B, RAE1, RAF1, RALGPS2, RALY, RANBP2, RANBP6, RAP1A, RAP1GDS1, RAP2A, RARG, RARRES1, RARRES2, RARS1, RASA1, RASA3, RASSF1, RASSF8, RB1CC1, RBBP7, RBFOX2, RBM25, RBM26, RBM42, RBM5, RBMS1, RBMS2, RBMS3, RBPMS, RBX1, RCAN2, RCN2, REEP3, REEP5, RER1, REST, REX1BD, REXO2, RFNG, RFXANK, RHBDF1, RHOA, RHOBTB3, RHOU, RIOK3, RMDN1, RND3, RNF126, RNF13, RNF146, RNF166, RNF181, RNF187, RNF19A, RNF19B, RNH1, RNMT, RNPEP, RNPEPL1, RO60, ROBO1, ROCK1, ROCK2, ROMO1, RPIA, RPL10, RPL15, RPL17-C18orf32, RPL21, RPL22L1, RPL3, RPL30, RPL31, RPL35, RPL38, RPL4, RPL5, RPL7, RPL7L1, RPL8, RPN1, RPN2, RPS13, RPS16, RPS18, RPS20, RPS4X, RPS6, RPS8, RPS9, RRAS, RRBP1, RRP1B, RSF1, RSRC1, RSRC2, RSU1, RTCA, RTCB, RTF2, RTN4, RTRAF, RUNX1T1, RUSC2, RUVBL1, RYK, S100A4, S100A6, SAFB, SAMM50, SAP30, SARAF, SARS1, SASH1, SBDS, SBNO1, SCAF11, SCAND1, SCARB2, SCP2, SCYL1, SDAD1, SDC2, SDCBP, SDCCAG8, SDF2, SDF4, SDHB, SDHC, SDHD, SEC11A, SEC13, SEC24D, SEL1L, SELENOM, SELENOO, SELENOP, SELENOS, SEMA3C, SEMA3D, SENP6, SEPTIN11, SEPTIN7, SERINC3, SERPINF1, SERPING1, SERPINH1, SERTAD1, SERTAD3, SETD2, SETD5, SF3A3, SF3B1, SF3B2, SF3B4, SF3B6, SFPQ, SFRP2, SFRP4, SGCE, SGK1, SH3BGR, SH3GL1, SH3GLB1, SHARPIN, SHMT2, SHOC2, SIAH2, SIPA1L1, SIRT2, SKIC3, SKIL, SKP1, SLC12A4, SLC16A3, SLC1A5, SLC25A17, SLC25A24, SLC25A3, SLC25A33, SLC25A4, SLC25A5, SLC2A4RG, SLC30A7, SLC38A10, SLC38A5, SLC39A1, SLC3A2, SLC44A1, SLC44A2, SLK, SLMAP, SLPI, SMAD9, SMAP2, SMARCA2, SMARCA5, SMARCB1, SMARCC1, SMARCD3, SMARCE1, SMC3, SMC6, SMCHD1, SMIM15, SMNDC1, SMS, SMTN, SNAP23, SNAP29, SNF8, SNRNP200, SNRNP40, SNRNP70, SNRPC, SNTB2, SNW1, SNX14, SNX17, SNX18, SNX2, SNX4, SNX6, SNX9, SOD2, SORBS2, SPAG9, SPC24, SPCS2, SPOCK3, SPON2, SPRYD7, SPTAN1, SPTBN1, SQSTM1, SRGAP1, SRI, SRP19, SRP68, SRPK1, SRPK2, SRPRA, SRPX, SRRT, SRSF4, SRSF5, SRXN1, SSBP1, SSPN, ST13, ST8SIA1, STAG2, STARD3NL, STAT1, STC2, STEAP1, STK16, STK17A, STK25, STK38, STK38L, STOM, STOML2, STRAP, STRN3, STRN4, STUB1, STX10, STX12, STX2, SUCLA2, SUCLG1, SUCLG2, SUGT1, SUMF1, SUPT3H, SURF1, SVEP1, SVIL, SWAP70, SYAP1, SYNE2, SYNPO2, SYS1, TAB2, TAF1D, TAGLN, TALDO1, TANC1, TARS1, TASOR, TATDN1, TAX1BP1, TBC1D9B, TBCB, TCEA2, TCEA3, TCERG1, TCF25, TCF4, TCP1, TEAD1, TEAD3, TERB1, TERF1, TERF2IP, TFG, TFPI2, TGFB2, TGFB3, TGIF1, TGM2, THAP11, THAP3, THBS1, THOC2, THRAP3, THY1, THYN1, TIA1, TIAL1, TIMM22, TIMM50, TIMP1, TIMP3, TIPRL, TJP1, TKT, TLE1, TLK1, TLN1, TM2D2, TM4SF1, TM9SF2, TMBIM6, TMED3, TMEM106B, TMEM11, TMEM123, TMEM126B, TMEM131, TMEM160, TMEM165, TMEM184C, TMEM200A, TMEM205, TMEM245, TMEM263, TMEM41B, TMEM47, TMEM50B, TMEM59, TMEM59L, TMEM65, TMEM70, TMPRSS11F, TNFAIP8, TNFRSF1A, TNFRSF1B, TNFSF12, TNPO3, TNRC18, TNRC6B, TNS1, TOB2, TOMM40, TOMM70, TOP1, TOP2B, TOPORS, TOR1A, TOR1AIP2, TPD52L2, TPK1, TPM1, TPM4, TPR, TPRG1L, TPT1, TRABD, TRADD, TRAF7, TRAP1, TRAPPC3, TRAPPC4, TRAPPC5, TRIB3, TRIM28, TRIM3, TRIM8, TRIP11, TRIP12, TRIP6, TRPC4AP, TSC22D4, TSEN34, TSKU, TSPAN3, TSPAN4, TSPO, TSR3, TSSC4, TTC14, TTC3, TTLL7, TUBB2B, TUBG1, TUBGCP2, TUFM, TULP3, TUSC3, TWF2, TXNDC12, TXNDC15, TXNDC5, TXNDC9, TXNL1, UACA, UBA1, UBA3, UBALD1, UBB, UBC, UBE2A, UBE2B, UBE2H, UBE2R2, UBFD1, UBN1, UBR4, UBR5, UBTF, UBXN1, UBXN2A, UBXN4, UBXN6, UCHL1, UCK1, UCK2, UFD1, UFL1, UGP2, UNC45A, UNC50, UQCC3, UQCC5, UQCRC1, UQCRC2, URI1, UROD, USE1, USO1, USP25, USP47, USP53, USP8, UTP6, UTRN, VAMP5, VAPA, VAPB, VARS1, VASN, VASP, VCL, VCP, VDAC1, VDAC3, VEZF1, VGLL3, VIM, VIRMA, VKORC1, VKORC1L1, VLDLR, VMP1, VPS25, VPS26A, VPS28, VPS29, VPS37A, VPS4B, VPS51, WAC, WAPL, WARS1, WARS2, WASF2, WASF3, WASHC3, WASHC4, WDR1, WDR13, WDR18, WDR43, WDR45, WDR5, WDR55, WDR74, WDR83OS, WFDC1, WIPI1, WRNIP1, WSB1, WWTR1, XBP1, XPC, XPO1, XRN2, YAP1, YARS1, YBX1, YBX3, YES1, YIPF2, YIPF3, YIPF4, YLPM1, YTHDC1, YWHAB, YWHAZ, YY1, ZBTB20, ZC2HC1A, ZC3H13, ZC3H14, ZCCHC24, ZEB2, ZFAND2B, ZFAND3, ZFAND5, ZFAND6, ZFP2, ZFP36L1, ZFP36L2, ZFPL1, ZFR, ZMAT3, ZNF146, ZNF148, ZNF24, ZNF277, ZNF511, ZNF512B, ZNF524, ZNF638, ZNF75D, ZNHIT1, ZNHIT6, ZPR1, ZRANB2
